Paper: PMC12175416
Source: Rummagene, which extracts columns of genes from supplementary tables. Genes are given as human symbols even where the study used another organism, and not in the table's order.

Column: 12967_2025_6680_MOESM1_ESM.docx-3-Symbol
Genes (9): COX7A2, FOS, HS6ST2, MEA1, OGFRL1, OXER1, PEX6, PSMD12, RBAK

Column: 12967_2025_6680_MOESM1_ESM.docx-4-Symbol
Genes (16): ASH2L, E2F1, EOMES, ESRRB, GATA2, MYBL2, PSMD12, REST, RNF2, SIN3B, SMAD4, SPI1, SRF, SUZ12, TCF3, TP53

Column: 12967_2025_6680_MOESM1_ESM.docx-5-Symbol
Genes (26): BACH1, CEBPB, CHD1, CUX1, E2F4, EED, ESR1, GATA1, HOXB4, KLF4, KLF5, MTF2, MYC, NACC1, NUCKS1, PADI4, RAD21, RARG, RCOR3, SMAD1, SMARCA4, SOX11, TET1, TFAP2C, XRN2, ZNF217
